Gene lists read by software from the paper's tables and supplementary files (Rummagene). Names were converted to human gene symbols, whatever the organism studied; row order is not kept.

Genes (10): CCL2, CD86, CXCL8, IL1B, IL6, ITGB2, PTPRC, TLR2, TNF, VAV1
Column: 12903_2023_Article_3020.nxml--Stress
Caption: the MCODE plug-in in Cytoscape to build functional modules, creating three modules with > **2**  Top 10 IR-DEGs by 7 topological analysis methods of CytoHubbaTNFIL6IL1BCCL2CXCL8PTPRCCXCL10CCL3CXCL1CD86

Genes (10): CCL2, CD86, CTLA4, CXCL10, CXCL8, IL1B, IL6, PTPRC, TLR2, TNF
Column: 12903_2023_Article_3020.nxml--Radiality

Genes (10): CCL2, CCL3, CCL4, CXCL1, CXCL10, CXCL2, CXCL8, IL1B, IL6, TNF
Column: 12903_2023_Article_3020.nxml--MCC

Genes (10): CCL2, CCL3, CD86, CXCL1, CXCL10, CXCL8, IL1B, IL6, PTPRC, TNF
Column: 12903_2023_Article_3020.nxml--MNC; 12903_2023_Article_3020.nxml--Degree

Genes (10): CCL2, CCL20, CCL3, CCR7, CXCL1, CXCL10, CXCL8, IL1B, IL6, TNF
Column: 12903_2023_Article_3020.nxml--EPC

Genes (10): CCL2, CCL3, CD86, CXCL10, CXCL8, IL1B, IL6, PTPRC, TLR2, TNF
Column: 12903_2023_Article_3020.nxml--Closeness

Paper: PMC10182635
